Paper: PMC11048044
Source: Rummagene, which extracts columns of genes from supplementary tables. Genes are given as human symbols even where the study used another organism, and not in the table's order.

Column: Table2.docx-1-ISH
Genes (41): ACTA2, CCL19, CCL2, CCL7, CCR1, CD3E, CD68, CDKN2A, COX5B, CSF1R, CXCL10, CXCL13, CXCL9, CXCR3, CYBB, GDF15, GZMB, IDO1, IFNB1, IFNG, IL2, IL32, ISG15, ITGAX, LAG3, LAMC2, LCN2, LDHB, LRRC32, MARCO, MRC1, MX1, NCAM1, PDPN, PRF1, ROR1, STAT1, STAT2, TNFRSF18, TNFSF10, TUBB
